Source: Rummagene, which extracts columns of genes from supplementary tables. Genes are given as human symbols even where the study used another organism, and not in the table's order.

Genes (77): AIF1, BLMH, BST2, CASP1, CCL13, CCL20, CCL25, CCL3L1, CCL4, CCL5, CCR5, CCR7, CCR9, CIITA, CRLF3, CXCL10, CXCL11, CXCL9, CXCR1, CXCR3, CXCR5, DAAM1, DEFB118, DUOXA2, EIF2AK2, EPSTI1, FLRT3, FLT3LG, GBP2, GFUS, GNA14, HFE, HLA-DMB, HLA-DOB, HLA-DQB1, HLA-F, HLA-G, IFI27, IFI35, IL18BP, IRF1, IRF9, ISG15, ITLN1, KISS1R, LAIR2, LEMD3, LGR4, MMP25, MMP9, MX1, MYL4, MYOF, NGF, NOS2, OAS2, PGLYRP1, PRDM1, PSMB10, PSMB9, PSMC3, PTGS2, SAMD9, SAMD9L, SBNO2, SLC15A3, SLC1A5, SLC2A10, SPINK4, STAT1, STAT2, TAP1, TFF1, TYMP, WARS1, WAS, ZBP1
Column: pone.0185025.s006.xlsx-Blad1-S2_Table
Caption: custom designed with Taqman Gene Expression Assays for mRNAs of chemokines and their receptors (**S2 Table**)  List of TaqMan gene expression assays utilized in qRT-PCR and qPCR array.(XLSX)  Click here for additional data file

Genes (32): AIF1, BST2, BTN3A1, CIITA, CKLF, CX3CL1, CXCL10, CXCL11, DUOXA2, GBP2, GNA14, HFE, HLA-DMB, HLA-DOB, IFI35, ISG15, ITLN1, MUC2, MYL4, OAS2, PSMB9, PSMC3, SAMD9, SLC12A8, SLC1A5, SLC2A10, SPINK4, STAT1, TFF1, WARS1, WAS, XAF1
Column: pone.0185025.s008.xlsx-Tab_S5-Unnamed_1
Caption: the side at which environmental factors would primarily be expected to act in vivo. **S4 Table**  Ability of gluten and CD-associated bacteria to significantly up-regulate mRNA levels of 38 genes expressed at increased levels in IECs of CD patients with active disease as determined in the T84 tight monolayer in vitro model by gene expression hybridization bead array and qRT-PCR analysis.(XLSX)  Click here for additional data file

Genes (103): AIF1, BEGAIN, BST2, BTN3A1, CASP1, CDA, CIITA, CKLF, CNTLN, CORO1A, CTRL, CX3CL1, CXCL10, CXCL11, DAAM1, DENND6B, DUOXA2, EMC9, EPSTI1, FAM43A, FLT3LG, FOXC1, FSCN1, GBP2, GNA14, GSDMD, HES1, HK1, HK2, HLA-DMB, HLA-DOB, HLA-DQB1, HLA-F, HLA-G, IFI27, IFI35, IL18BP, INCENP, INTS1, IRF1, ISG15, ITLN1, JPH1, KLF15, LAIR2, LARS2, LAS1L, LEMD3, LIPG, LPCAT1, LPIN1, LRATD1, MMP9, MOB3A, MSX1, MUC2, MYL4, MYOF, NCALD, NDST2, NOS2, NUDT1, OAS2, PAQR4, PARP14, PIGQ, POLR2K, PRDM1, PSAT1, PSMB9, RNF213, RNF31, SAMD9, SAMD9L, SBF1, SBNO2, SCO2, SLC12A8, SLC15A3, SLC1A5, SLC25A22, SLC2A10, SPC24, SPDEF, SPINK4, STAT1, STK10, STX11, SYT3, TAP1, TELO2, TFF1, TOM1L2, TRMT10A, TSHZ2, UBA6, VAX2, WARS1, WAS, XAF1, ZBP1, ZC3H18, ZC3H3
Column: pone.0185025.s007.xlsx-Suppl_Tab_2-Unnamed_1
Caption: They constituted 1.4% of all genes expressed at ≥60 AU and are listed in **S3 Table**  Genes with significantly higher mRNA levels in IECs of CD patients with active disease compared to IECs from control patients determined by genome-wide hybridization bead array for gene expression and confirmed by qRT-PCR.(XLSX)  Click here for additional data file

Paper: PMC5608296
